Paper: PMC10409446
Gene lists read by software from the paper's tables and supplementary files (Rummagene). Names were converted to human gene symbols, whatever the organism studied; row order is not kept.

Column: v1.xml-TABLE_1-Gene_symbol
Genes (12): LGSN, GDF15, DKK1, HTRA3, EEIG2, FST, SCARA3, ALPG, PI15, MAMDC2, ITGA2, KRT80
